Source: Rummagene, which extracts columns of genes from supplementary tables. Genes are given as human symbols even where the study used another organism, and not in the table's order.

Genes (45): KIF13A, EPC1, SORBS1, PRKG1, CCDC186, ADD3, GPR139, EPHA5, ARHGAP12, LSM14A, RBPMS, PTPRK, ERC1, TRIM24, EML4, TRIM33, CCDC6, PICALM, MYO5C, RASSF4, DOCK1, WAC, PRKCQ, RUFY2, ANK3, NCOA4, MPRIP, CCDC3, PARD3, KIF5B, PRPF18, DYDC1, RELCH, EML6, CCDC88C, CLIP1, PCM1, PRKAR1A, GPRC5B, ANKS1B, CUX1, CTNNA3, SIRT1, KIAA1217, TSSK4
Column: main.nxml--Fusion_Partner
Caption: mostly to exon 12 of RET, have also been identified and listed separately in **Table 2**  List of Chromosomal Locations of Intergenic Translocations With Potential Fusion PartnersCDC123aALOX5ANK3DUSP5FAM188A (MINDY3)IL2RALOC101926942 (LINC02653)LOC105376468LOC105378269MRPS30NRP1PRCAT47 (ARLNC1)PTERUBE2D1ZNF43ZNF438

Genes (11): DUSP5, ALOX5, ZNF43, CDC123, ANK3, NRP1, PTER, MRPS30, ZNF438, IL2RA, UBE2D1
Column: main.nxml--Potential_Fusion_Partner

Paper: PMC8474217
